Gene lists read by software from the paper's tables and supplementary files (Rummagene). Names were converted to human gene symbols, whatever the organism studied; row order is not kept.

Genes (98): RFC1, NDRG1, SYT1, STK11, MYC, HDAC1, SERPINF1, AJAP1, SUMO1, MSH6, NUCLEOLIN, FYN, PPP3CC, TCL1A, TGFBR2, EXO1, CREBBP, FAS, ACTR2, GSTP1, UBE2E1, PRKDC, UBE2I, ESR1, ARHGEF12, THBS1, WRN, TNFRSF10B, ARHGEF1, CD44, FKBP4, CDC20, WNT2, CD4, PDCD6, PML, TRIM29, PTN, RHOA, CDH1, ETS2, FTH1, UBC, GADD45A, VIM, TTK, PRKCA, RPS6KA5, MSN, KNG1, DHFR, ELAVL1, CASP3, NR4A1, FADD, MAP3K5, TGM2, MCM2, SQSTM1, CTNND1, CD9, FAF1, PABPC3, CUL4A, KTN1, LRP1, APAF1, RRM2, SFN, RNF8, TIMP3, ANP32A, HSP90AB1, CD47, ADA, STAT5A, CALR, CUL3, PHF3, NIPSNAP1, BID, RPS15A, PDGFB, CCND1, UBE2E3, IGFBP5, ANXA2, NTRK2, CD3G, YES1, SMARCA4, MMP14, EPB41L2, KRIT1, FN1, GABARAP, ACTR3, NF2
Column: 1755-8794-7-S2-S4-S1.xls-Sheet1-Gene_name
Caption: As shown in Table **1**  Additional File 1The top 100 candidate disease-related genes of colon cancer  Click here for file

Genes (20): LMNA, PAX6, CDKN1A, DAPK1, HDAC1, ACTB, CEBPD, EEF1A1, HSP90AA1, CCNB1, CHFR, GRB2, NR0B2, FYN, MGMT, JAK1, MLH1, CRKL, DIABLO, ABL1
Column: 1755-8794-7-S2-S4.nxml--WTSN
Caption: being applied on WTSN. As shown in Figure 3(A), the precision of SWPR is 1.**2**  Top 20 candidate disease-related genes identified by PageRank method with significant analysis from PIN, TSN, WPIN, WTSN, for Leukemia, respectivelyGenesESR1ABL1RB1CDKN1ARARAMLH1CDH1PTPN6CDKN2APARK2SYKCCND1TP73MYOD1PTENLMNATHBS1MGMTHCKNR0B2

Genes (20): CIITA, AHR, CHFR, CDKN2A, MGMT, CDKN1A, LMNA, CCND1, NR0B2, PRKN, APAF1, HIC1, ESR1, DAPK1, PAX6, MYOD1, MLH1, PGR, MME, ABL1
Column: 1755-8794-7-S2-S4.nxml--TSN

Genes (20): CHFR, DAPK1, MLH1, UBC, CDKN2A, PTPN6, NR0B2, ABL1, MGMT, HCK, THBS1, SYK, GSTP1, PTEN, RB1, DIABLO, LMNA, ESR1, RARB, CDKN1A
Column: 1755-8794-7-S2-S4.nxml--Unnamed_4

Genes (20): CCND1, RARA, NR0B2, CDKN2A, PTEN, LMNA, ESR1, PRKN, MYOD1, ABL1, SYK, MLH1, THBS1, CDH1, RB1, MGMT, CDKN1A, PTPN6, TP73, HCK
Column: 1755-8794-7-S2-S4.nxml--Unnamed_6

Genes (100): EPS15, DDB1, MYC, NFE2L2, CASP9, MSH6, GRB2, ABL1, MYL6, CCND3, ITGB2, CCT7, PIK3R2, HSP90AA1, KLF6, GTF2IRD1, LCP2, LMNA, EVL, HDAC6, DDX41, MCM7, FAF1, CSF2RB, GABARAP, MLH1, ANXA6, BIRC5, GNB2, ALDOA, MAPK1, MBD4, ELAVL1, BAG1, C6, CCNB1, DDX24, HSPE1, FOS, OPTN, ACTG2, CEBPB, DAPK1, CEBPE, PIM1, CAT, AKT1, CSNK2A1, NUP153, PASK, CEBPA, ATP5F1B, OTUB1, EEF1G, NDRG1, CDK4, COPS6, CENPA, LGALS4, CDK2, ACTG1, HDAC1, ATP6V1A, GAPDH, PARP1, PAK2, FYN, RACK1, BCL2L1, GMNN, CTCF, CHFR, CDKN1A, BCR, NFS1, NFKBIA, EEF1A1, ACTB, BARD1, GADD45A, FCGR2A, BLM, NR0B2, NXPH3, INPPL1, PAX6, CEBPD, JAK1, MKI67, G3BP2, CCNB2, EEF1B2, DOK2, DIABLO, MGMT, CRKL, MAP4K1, ANP32E, CDKN1B, LMNB1
Column: 1755-8794-7-S2-S4-S2.xls-Sheet1-Gene_name
Caption: As shown in Table 1, out of the top **2**  Additional File 2The top 100 candidate disease-related genes of Leukemia  Click here for file

Paper: PMC4243158
